Paper: PMC9693105
Source: Rummagene, which extracts columns of genes from supplementary tables. Genes are given as human symbols even where the study used another organism, and not in the table's order.

Column: jcm-11-06814.nxml--Antibodies
Caption: antibodies used for this measurement and the determined T cell subpopulations are summarized in **Table 2**  The combination of monoclonal antibodies used for flow cytometry analysis of Th and Tc cell subsetsCD4IL-10IFN-γ/IL-4 dIL-17CD8IL-4
Genes (5): CD4 CD8A IL10 IL17A IL4
